Gene lists read by software from the paper's tables and supplementary files (Rummagene). Names were converted to human gene symbols, whatever the organism studied; row order is not kept.

Genes (14): ADM, ANG, CAMP, CCL20, DEFB1, DEFB104A, DEFB4B, LCN2, LYZ, PI3, S100A7, S100A8, S100A9, SLPI
Column: ActaDV-103-9413-s2.pdf-0-Unnamed_0
Caption: Antimicrobial Peptide Loss, Except for LL-37, is not Characteristic of Atopic Dermatitis  Click here for additional data file

Paper: PMC10326740
